Paper: PMC8773267
Source: Rummagene, which extracts columns of genes from supplementary tables. Genes are given as human symbols even where the study used another organism, and not in the table's order.

Column: biomedicines-10-00154.nxml--Metabolites
Caption: all isolated metabolites from different species are thus far not the same, except nine (**Table 2**)  Variations of metabolite production in different speciesC1C2C3C4C5C6C7C8C9C10C11C12C13C14C15C16C17C18C19C20
Genes (11): BBS9 C12orf57 C2 C3 C4A C5 C6 C7 C9 PLAC8 SUPT20H
